Paper: PMC5352317
Source: Rummagene, which extracts columns of genes from supplementary tables. Genes are given as human symbols even where the study used another organism, and not in the table's order.

Column: oncotarget-08-7231-s002.docx-7-Gene_Symbol
Caption: tumorigenesis (Figure 1A; [3]). This analysis showed extensive miRNAs deregulation during lung cancer development (**Supplementary Tables 1**)
Genes (35): NUMBL, BIRC5, SNAI2, CRB3, HMGA2, ABCG2, PROM1, HES1, ZEB1, BID, DAB2, SGK2, PTEN, PCNA, KLF4, ALDH1A1, HMGA1, MCL1, BAX, CD44, VIM, SNAI1, NUMB, NANOG, TP53, ZEB2, SOX2, SPARC, TP73, S100A1, DKK1, CDKN1A, TWIST1, BIK, BCL2L1
